Paper: PMC8393935
Gene lists read by software from the paper's tables and supplementary files (Rummagene). Names were converted to human gene symbols, whatever the organism studied; row order is not kept.

Column: cancers-13-04207.nxml--Unnamed_0
Caption: apoptotic/nutrigenomics treatments, suggesting their pro-apoptotic role and, therefore, their possible involvement in cancer studies (**Table 1**)  List of the 7 genes with confirmation of enhanced survival rate in cancer types and expression patterns in apoptotic, nutrigenomic and cancerCell lineGene SymbolCENPBERGIC1CD47PAQR4POMGNT1PPRC1SLC44A1
Genes (7): CD47, CENPB, ERGIC1, PAQR4, POMGNT1, PPRC1, SLC44A1
